Paper: PMC9260715
Source: Rummagene, which extracts columns of genes from supplementary tables. Genes are given as human symbols even where the study used another organism, and not in the table's order.

Column: ol-24-02-13405.nxml--Unnamed_1
Caption: markers integrin subunit α M and C-C motif chemokine receptor type 7 (all P<0.001; **Table II**)  Correlation analysis between the expression of C-type lectin domain family 10 member A and related immune cell markers using the Tumor IMmune Estimation Resource online databaseGene markersCD19CD79ACD8ACD8BITGAXNRP1CD1CHLA-DPA1HLA-DRAHLA-DQB1HLA-DPB1PTGS2IRF5NOS2MS4A4AVSIG4CD163CSF1RCD86KIR2DS4KIR3DL3KIR3DL2KIR3DL1KIR2DL4KIR2DL3KIR2DL1CCR7ITGAMCEACAM8CD3DCD3ECD2CTLA4LAG3HAVCR2GZMBPDCD1CCL2IL10CD68BCL6IL21TBX21STAT4STAT1IFNGIL13GATA3STAT6STAT5ASTAT3IL17AFOXP3CCR8STAT5BTGFB1
Genes (56): BCL6, CCL2, CCR7, CCR8, CD163, CD19, CD1C, CD2, CD3D, CD3E, CD68, CD79A, CD86, CD8A, CD8B, CEACAM8, CSF1R, CTLA4, FOXP3, GATA3, GZMB, HAVCR2, HLA-DPA1, HLA-DPB1, HLA-DQB1, HLA-DRA, IFNG, IL10, IL13, IL17A, IL21, IRF5, ITGAM, ITGAX, KIR2DL1, KIR2DL3, KIR2DL4, KIR2DS4, KIR3DL1, KIR3DL2, KIR3DL3, LAG3, MS4A4A, NOS2, NRP1, PDCD1, PTGS2, STAT1, STAT3, STAT4, STAT5A, STAT5B, STAT6, TBX21, TGFB1, VSIG4
